Paper: PMC8492927
Source: Rummagene, which extracts columns of genes from supplementary tables. Genes are given as human symbols even where the study used another organism, and not in the table's order.

Column: DataSheet1.CSV--Gene
Caption: Click here for additional data file
Genes (105): ACAN ADAMTS17 ADAMTS7 ARID1B ASB1 ASB18 ASPN BMS1 CCN6 CHERP CHST3 CHSY1 CIB3 CILP2 CLMN COL11A1 COL15A1 COL1A1 COL2A1 COL6A3 COL8A1 CTBP2 CTHRC1 CTTNBP2 CX3CR1 CXCL14 DACT2 DIAPH3 DKK1 DPP4 DRC11 EPHA3 EPHA6 EVC EVC2 FBN2 FGF12 FGF4 FN1 FRZB GDF15 GDF5 HAPLN1 HES6 HHIP HOXB9 HOXD9 IGF1 IL6 INPP5D INSL3 KLHL17 KSR2 LAMA2 LCN2 LEPR LMNB1 LRR1 LSM4 LTF MFAP1 MFAP2 MMP24 MMRN2 NANOS1 NOG NOX3 NPHP4 NRP2 NWD1 OLFML2B PAPPA2 PARD3B PBX4 PCNP PCSK6 PDRG1 PGM2 PON2 POSTN PRKCE PTGDR PTPRD RAB7A RAC1 REG3A RETSAT SEMA5A SLC6A3 SMOC1 SMYD3 SPON1 SPP2 SRC TBX4 TENM3 TGFB1 TGM2 TLE1 TRIM2 TRIO UNC13A UQCC1 WIF1 WNT10B
